Paper: PMC5131501
Source: Rummagene, which extracts columns of genes from supplementary tables. Genes are given as human symbols even where the study used another organism, and not in the table's order.

Column: 12864_2016_3313_MOESM3_ESM.xlsx-COPS5_Head_and_Neck_NNormal-Gene_Symbol
Genes (974): TM9SF4 UQCRHL CWF19L1 AKR1B1 TEX30 DUSP28 TMEM52 MRPL16 METTL22 UTP11 SLC38A12 PTPRS CAP2 COX20 VTA1 ORC4 SENP8 MED22 KIF3B COQ8A ARMC1 PPP1CC ZNF217 HSPA9 GNAQ USP39 PDHX SLC12A9 DPH6 MRPL18 CASK NDUFB4 GPN1 ARF3 TBCE TMEM127 POLE3 MYNN MYL12A PIGY VPS29 PSMA1 SLC23A2 MYOZ1 ISCA1 TRUB2 CHD4 SPRYD4 EML4 CAMK2B PIGF KY MTRES1 FITM1 MRPL34 MB BOLA3 THOC7 TOMM5 SLC8B1 PPP6C MRPL36 KIF13B ACOT13 MTRF1L PLXNA1 PCGF6 THADA HDIP1 SF3A1 EEF1A2 HIGD1A PDCD2L IDH3B PSMA7 FNTA GHITM EEF1B2 MACROD1 TIMM8B KANSL1 DRG1 FASTKD4 GTPBP8 NSD3 LYRM2 TRMT13 ATP5F1B UBE2A CBFA2T2 COX8A CIC CREBBP MAPKAPK3 PSMA3 UBA2 SEC61A1 SDHB CUL1 ATPAF1 RAI1 SLC19A2 LYSMD1 NDUFAF6 SH3BP2 MRPL46 CUL5 MRPS23 EHMT2 C1orf52 RABL3 RCHY1 HAX1 PRKCSH PSMC2 NGLY1 COA5 NFU1 ATP5MG BOD1 PPP1R2B STAMBP MOCS2 PTCD3 PFDN1 RCN2 PSMD14 SGCA CYCS CHAC2 MYO9B GAPDH ATP5PO GNB1 UBE2D3 COPS4 EMC4 CCDC90B COPS8 HUS1 ABCC10 CORO6 RPP14 TMEM143 BTF3L4 GRB14 DPF3 MRPL57 PRKRA DLAT EP400 TMEM120A CUTC SRL FXR1 SPTAN1 COPS3 PRKCQ ARSD NDUFB10 PLGRKT COX7A2 UBL4A COPS7A HADHB CIAO2A GTF2F1 PYGM MIX23 ABRAXAS1 MRPS27 SGCG NDUFAF2 ZRANB2 GRB2 COQ3 BTBD6 NDUFV2 AP2A2 CMTM4 ZNF556 SDHD HMBS CLIP2 LY75 SMTNL2 MCEE GABARAPL2 RAVER1 SAP18 NDUFAF1 PPP1R2 PRDX3 HSPA8 SAR1B TIMM44 KANSL2 SIPA1L1 DNAJC24 MRPL44 MON1B COX6C TSG101 KPNA3 CNBP CCDC59 LRRC20 C12orf60 NKAPD1 CNTROB ARL14 MRPS9 DBI DDR1 FAM193A SLC25A46 DLD HAT1 PTPN9 LTAP1 CACYBP FASTKD2 TRAPPC10 SCOC CBR4 TAOK2 MTLN NAA50 PTK7 ECH1 LYRM7 ABCB7 CUL4A COX7B KIN RAF1 BAHD1 C2CD2 PDLIM3 DNAJB5 MRPL58 FBXO3 SPRED2 TBL1X ATP23 IL17RA PGAM2 FBXL14 GLO1 COQ5 TSFM HNRNPA0 FCSK EMC6 ATP13A2 PSMC6 PSMA6 ATP5IF1 UGP2 IMPA2 DNASE1L1 ASB12 DNAJA3 CCDC28B METTL16 STAC3 PFDN4 SAR1A MAST3 MAPK12 RNF40 STAT6 FUNDC2 PHYH SCO1 DCAF16 NDUFS2 TSLIG2 LYRM1 LRFN3 PTPRF HAGH GLG1 IMMT ATP5MK TATDN1 HCCS NDUFAF4 GIN1 TMEM126B CCDC134 TMED8 LRBA CYC1 KLHL36 MZT1 SMG6 HINT1 SUCLA2 NDUFB9 CFL2 TCF20 POU2F1 HSDL2 PTGFRN TSNAX C2CD3 MTERF3 TIMMDC1 SUPT16H PPP3CB OCIAD1 ATP5MJ ACHE TRPT1 RBM24 ARIH2 FH GATD3 RAD1 TMEM11 ATP5F1A MKKS NONO LYPLA1 SIRT2 YWHAE GPD1L ASF1A AIMP1 NAGA PSMA2 RDX RPP30 WASHC3 COX7A1 SIPA1L3 HSPB2 NDUFB6 HTATSF1 HELQ MRPL1 TSEN15 RTN4 CEP20 ITGB1BP2 HDHD5 FYRD1 SIN3A AGO1 IFT122 SETD5 PFKM COPS2 ZNF609 PSKH1 VEZT RWDD4 ELP5 ATP11C IDH3A L2HGDH CAVIN4 AOPEP IAH1 ACTR10 MLH1 PRRC2B HSPB8 CHCHD4 GTF3A MYLK4 GPN3 MRPS18C NUP88 ETFDH GOT1 NDUFS4 LSMEM1 COXFA4 WDR33 NDUFB5 CUL2 EIF2B3 DIDO1 NDUFC1 C19orf47 MRPS7 WDFY1 METTL5 UNC119B TRRAP SMIM8 UQCC1 SUCLG1 RPF1 UBE2D2 GCC1 SESN1 RSL1D1 CRADD ATP5PD CAPZA2 GSTM2 KPNA4 NTAQ1 RPS18 ADGRL1 CHD6 MED28 SLC8A3 ACADM SEC16A TMEM38B MED31 NDUFB8 NDUFS5 MPC1 SKP1 NDUFS7 MSL3 TEFM INTS12 SNRNP25 AREL1 C11orf58 DARS1 CEBPG UQCC6 GOLGA3 WSB2 PRKAB2 RAB18 ATP6V1F TAF11 CRYAB FKBP3 ADGRG1 STAU2 RBM15B SELENOK SH3GLB1 UQCRC2 ANK1 POPDC2 LDB3 UACA BTBD1 GMEB2 GRHPR SUCLG2 PRXL2B CWC15 UBE2V2 PDHB MDH1 TOMM70 EDEM1 BRMS1L QRSL1 KHDRBS1 RNF4 RHEB NDUFB3 UBE2D4 POPDC3 PHF12 MRPS10 NIPSNAP2 AARSD1 NDUFA10 NABP2 RAB12 NDUFS1 ENO3 MRPS30 MEMO1 RBM48 COX17 SDHAF4 SPAG7 ABHD15 DUSP26 SCRN3 POLDIP2 ACYP2 TCF3 TMOD1 LYPLAL1 DPM1 ANAPC5 ARID1A MRPS16 EPHB4 ENY2 DNAJA2 SH3PXD2B MTCH2 TMEM70 SMCR8 MFF MRPS31 USP15 UQCR10 ART3 DCAF6 RNF115 UQCRFS1 TPM2 MRPS22 CCAR2 MMADHC AGRN DLST OPTN NMNAT1 EPB41L4A PTCD2 CRBN SYNPO2 PRKAG1 CMC2 RPUSD3 TTC7A RIDA FYTTD1 ADSS1 XTBD1 OXSM LSM3 MIMS1 TMEM65 NKIRAS1 SDHC AKT2 NDUFAB1 LASP1 KLHL41 NDUFA9 MRPL35 RBX1 ETFA ATP5MF DLG5 CISD1 RNF11 HSPB6 AP3D1 STRIP2 CDK12 MRPL50 CHCHD3 PRR12 METAP2 PYROXD1 MRPS15 MRPS33 DEDD FABP3 GTF3C6 TNNT3 TAF9 WBP4 MRPS24 ADPRHL1 TATDN2 KMT2A FAM204A RNF26 ATP5F1C AMZ2 YLPM1 SNRNP200 RPUSD4 LACTB TBC1D9 OLA1 ECI2 DMAC1 VDAC2 TIMM21 TNRC18 TSHZ1 LRRK1 TAF7 PROSER3 EHMT1 MICU2 TMEM14B COX11 GPR107 GLRX2 POMP CNIH4 ATR ASB2 ZNF384 UQCR11 TNNC2 SNX3 VDAC1 TRAPPC6B FBXL5 PKNOX2 CPSF1 PCNP JPH1 DCTN3 EMC2 GATB MYO10 KIF1C GSTM3 NOTCH2 UBE2N MCF2L2 MTHFD2L LSM5 APOBEC2 SYPL2 SRP9 NDUFAF5 PPID PRDX2 MCM9 COMMD8 NDUFA6 PNPLA4 CRLS1 ALDOA SLC4A2 MRPL33 LACTB2 PCNX3 TRANK1 ANKRD23 KBTBD12 SMARCD1 NTPCR UQCRC1 CABIN1 HIKESHI ADSL GANAB NARS2 ATXN10 ARHGAP35 MAMSTR KAT2B ACADSB MLX COA6 C22orf39 MRPS28 RNF24 MGST3 AK3 CENPQ RPL27 PGM1 TCAP MED4 VDAC3 TRAP1 NDUFA8 CCDC43 RTN4IP1 ITGB4 TBC1D9B DCAF7 COQ2 MRPS11 PLCD4 OST4 EIF3J MRPL2 TIMM50 TMEM182 PGK1 STRADB COX7C RWDD1 ART5 TBX15 VBP1 ABHD18 DECR1 MTRF1 PHTF2 NEK7 NSMCE2 ATG4A MTERF4 ANKS1A MRPL32 BLTP2 PHF5A SETX CNEP1R1 PTS GTF2H5 ATP6V1D RTRAF MRPL15 C1D GTF2A2 ZNF687 SCN1B SLC25A4 NDUFAF7 TRIM69 MRPS6 BTBD9 SEC11A FHIP2B SNRNP27 OGFOD1 ATXN7L1 PARN ELOC PKIA CEP250 CDC42BPB RPRD1A ATP5PF HMGB1 CUL9 ATRN DDX1 SS18 ZC3HC1 TANC2 LAMTOR5 CARMIL1 HDDC2 UBE2W DMAC2L LSM10 COX16 MRPL39 CAPN3 SBDS PPP5C CAMKK2 GET3 DMPK BZW2 TIPRL TRAF3 ANKRD46 DGKQ BCL2L13 UBE2E1 PPP1R3F MRPL30 MRS2 RTN2 DOCK7 AKTIP SNX30 FOXK1 PSMD8 PLAAT1 UBE2D1 CRAMP1 CHRNB1 CDC37L1 IP6K3 PRDX6 RAB43 SPRYD7 PUM1 NEU4 ZCCHC10 NCOA6 TACO1 COA1 YAF2 PPFIA4 AIG1 CLYBL MRPL43 COPS5 CHCHD2 MGAT5 RBM18 SRCAP TMEM126A NDUFB2 INTS4 MRPL13 SPRING1 PCMT1 RSL24D1 POLR2C STRAP AMBRA1 IER3IP1 TPT1 RWDD2B TMEM266 STOML2 CBX5 CKMT2 MRPL22 MAP1LC3B2 SETD1A NDUFA5 FDX1 UBAC1 NTN1 ATP5PB SLC24A1 RTF2 NDUFS3 IGF1R ATP5MC3 PDK4 NRDE2 PDCD5 PLXNB2 COPS6 PKM ZNHIT3 MTX2 NHSL3 KGD4 CMC1 HCFC1 COMMD9 RMDN1 TCAIM ADHFE1 CARNS1 LAMTOR3 SDHAF3 SLC38A4 SLC25A3 ASB8 PDZD11 MRPS35 STXBP4 PAIP2 PREB CLCN1 NAA20 PSMD7 GOLGB1 USO1 TTC1 CRIPT PTPRA DMAC2 SUPT4H1 AK1 UBE2B DNAJC19 ANKFY1 MAN2B2 GLRX5 TXNL1 PNMT NAV2 NIPSNAP3B TTLL11 ZNF740 PRR16 FAM162A NPHP4 COMMD3 NDUFA7 ZFAND6 TUG1 YBX1 VGLL4 MOB4 DGCR2 CNIH1 MYLK3 NDUFB1 AMN1 ATAD1 SF3B2 NDUFA1 FBXO7 C1QBP FHL1 ADAR COX5A FAM216A FAF1 DPH3 TIMM17A BCORL1 BLOC1S2 CHRNA10 UGGT1 ATP5MC1 PLPP7 SLC25A11 PWWP3B UQCRH ZNF646 MROH1 SLC3A1 PMF1 CLSTN1 HADHA COQ6 SETD1B ZNF511 HBS1L ZMYM3 MID1 RPAP2 ZMIZ2 PIP5K1C P2RX6 MDH2 PHKG1 IP6K1 SNAPIN SRPK3 HEMK2 RPA2 TNNI2 ENSA NIPSNAP3A MRPL37 PRADC1 LIAS FOXRED1 RAB7A TOMM40L NDUFA12 SH3BGR COX15 MEX3D MAML1 HCFC2 PINK1 MED21 PHIP YAE1 RAD9B RNF7 TRAPPC13 ARAP1 ASNSD1 RAB11FIP4 TSHZ2 TBC1D5 RCSD1 ALPK2 MYOT ATP5MC2 TPRKB FAM76A FGFR1OP2 ZCRB1 TIMM17B TXLNA MRPL48 KDM4A PARP2 PTPRK COQ9 CHD3 SCHIP1 SELENOT ATP13A1 MRPS18B WWP2 NISCH

Column: 12864_2016_3313_MOESM3_ESM.xlsx-COPS5_Head_and_Neck_Tumor-Gene_Symbol
Genes (975): GSTO1 BUB3 NDUFAF6 EXOSC1 XKR9 C14orf119 CNOT1 PAM16 RAN SNRPC ZBTB38 DNAJA2 GAR1 SEC11A PTPN14 UROD PPA2 TEFM ARHGEF11 RABEPK DPY30 NIT2 DOCK2 CCNT1 CSPP1 PIKFYVE GFUS PLXNB2 MRPL20 SNRNP200 RPL27 ASXL2 RPS27A TRMT5 EIF2S1 NUDCD1 NDUFAF2 ZNF689 ATP5F1C COX7A2 COQ3 SRGAP2 SMCR8 ROCK2 PSMG3 RPL22 PIGY ZNF142 RCE1 MRPL50 TRAPPC3 PRRC2C NFATC2 SP1 GPRIN3 EEF1E1 TGFBRAP1 DPY19L4 KDR ZNF366 SENP1 RTL6 MARF1 UNC50 VIRMA CWC15 MED10 LYPLA1 RSL24D1 DAG1 EPC1 MBNL3 TCP1 ATRX PSMB1 COPS5 EBNA1BP2 TCF12 RRS1 GTF2H5 ATP6V1C1 BRPF3 CEP57L1 RPS20 PSMA4 DECR1 YIF1A RPS7 DNAJC7 PSMD14 MRPS14 TNS2 SFMBT2 ARSB NIBAN1 ATAD3B SUCLG1 MRPL1 PRMT1 DLG5 ZKSCAN1 TECPR1 MRPS10 DRG1 GATAD2B DYNLL1 DPP8 TMEM208 ZNF707 KDM3B PSMD13 CISD2 MYBL1 ATG5 KMT2E ZNF34 PSMB5 PFDN2 MRPL43 PRPF39 DSCC1 AZIN1 STARD8 ETV3 WDR70 SETD1B PDZD11 LIAS PSMA6 TNRC6C SUB1 BMPR2 WHR1 TET2 MRPL11 WDR83OS GALNT4 UBE2D3 PTPRJ MCTS1 RPL5 MRPS15 MRPL13 ARF5 RPL35 PRKAR2A STRN RBM45 CELF2 BICRAL SRSF7 MIX23 NUDCD2 NFIC PTPMT1 TRIP12 CREBBP CNIH4 TMEM242 TBCA BRWD3 CCNB1 OCIAD1 DAD1 PLEKHG1 IL1R1 SNRPB DCTN3 RPS13 MRPS18C VPS29 STOX2 BANF1 PTDSS2 MTMR4 C12orf60 DEPDC5 TANC1 SLC52A2 CETN3 MAGI1 TBC1D9 MPHOSPH6 SCFD1 RAMAC STAT3 RFX7 FOSL2 KARS1 INSR IP6K1 NFU1 MALSU1 FMNL3 ZZEF1 COX7B COPS4 UHMK1 ELOC ADSL GIT2 RWDD1 PSMA2 LSM10 RANBP2 ZSWIM4 HUWE1 LMTK2 RIDA MTFR1 RPL26L1 BBIP1 DHRS7B VRK1 SOD1 RNF139 TOMM22 RPL10A HNRNPC TSFM CMC1 MTX2 DPM1 EFCAB11 MRPL36 ZXDA FOXO1 ATP8B1 PRR14L SATB1 C11orf58 PRDX4 GABARAPL2 UBE2N PACSIN2 ATP5PB ANAPC10 TCF20 GTF2F2 MED31 PSMA1 UTP23 COQ6 SMS SNRPB2 NF1 GNPTAB USP34 POLR2G COPRS CLIC1 ZCCHC9 MCEE YAE1 TRIM56 SSBP1 TIMMDC1 ZKSCAN8 LY6K KANSL1 ERBIN GATB MRPL39 CHCHD1 JAGN1 IFT20 NIPSNAP3A MAD2L1 NDUFC1 TCAF1 SNX3 MGA PDCD2 TIMM17A CCNC PDCD6 EXOSC2 CIAO2B C1QBP SBNO1 YWHAE PPARGC1B UTP18 CYCS GEMIN6 ERMARD VPS25 DPH5 PPA1 ERN1 PSMA5 DOCK10 GEMIN7 UBL5 AAK1 ERP44 UBN1 ARID5B MITD1 LIMS1 RERE MRPL48 SERINC5 ILKAP SPECC1L ADPRM TMEM18 CACYBP MRPL58 RAPGEF2 SEC61B KIAA1217 MMADHC CCT4 EMG1 RHOD MYO9B LYAR H6PD ACE ETFA MRPS28 DCAF13 EIF2B3 UQCC2 RPRD2 TPRKB CNIH1 HERC1 TRAM1 TIMM8B CTDSP2 COXFA4 PFDN6 RTRAF PPCS EIF4A1 ATP6V0B SIVA1 PTPRG DGUOK ZNF462 GON7 CKS1B RPS8 SELENOW NOP56 AKAP11 MRPL16 ZFAND1 TRRAP NDUFA8 TAOK1 ZC3H7B ARMC1 RAE1 RPS21 PREX1 ITPA PLEKHF2 EIF2AK3 PIGL MRPL45 RAD54L2 PSMA7 PIN4 CKLF CTNND1 MAML2 CDKL5 PSMD9 GTF2B EMC8 PDPK1 UBE2V2 NDUFAB1 DIABLO LAMTOR5 UTP6 SELENON EHD3 COPS3 EIF4E ATP5PD RPS5 MRPS9 ZNF641 RBM15B ZMAT3 COA1 IFT25 ZNF706 ZNF516 PHF12 KIN PARK7 UTP11 DERL1 QRICH1 GGH CLBA1 HIVEP2 HIP1 OTUD6B HELZ ZNF646 BAZ1B CDK7 MRPL18 ARHGEF2 AKNA SBF1 AHSA1 TMTC2 RAD54B KIFC2 SPRYD7 ELK4 ZNF16 ATP5MJ EIF3E ATG12 RPP30 MRPS6 SAP18 SNX16 TMEM128 THOC7 CMC2 MRPL46 NDUFA12 SKP1 SPTAN1 ZSWIM6 COX17 CKS2 TCF4 DDX56 IL6ST RPS14 NDUFB8 HSF1 CRIPT DYNLT1 IKZF4 SKIC8 SF3B6 PIK3CG SECISBP2L PPIL1 IMPA1 PTGES3 CCT8 RAI1 PBX1 ENTR1 PPIA SYNJ2 RUVBL2 CYC1 PARP4 WDR82 CINP TOMM6 BLOC1S2 MED13 TMEM68 BRIX1 NOL7 GTF2A1 AP3S1 RPF1 SLC25A32 NGDN MED6 NXT1 RBM34 DDX28 GLO1 FAM177A1 RGS20 BLTP3A JKAMP VPS13C HPF1 TMEM70 KIAA1671 ATP6V1H NAE1 FGD5 DGAT1 IFI27L1 PPIAL4C CHD6 UQCC4 SUGT1 UTRN RAPGEF6 NDUFB3 POLR2K ORC6 MED30 EXOSC8 TARDBP NTAQ1 TGOLN2 SARNP SF3A1 SHROOM4 HIPK1 LIMD1 RPS16 SDHC MORN2 AUP1 MRPS33 SPATA13 MTCH2 METTL5 TRAPPC6B PDE7A SLIRP SMIM12 PWP1 CIBAR1 RPL31 ZNF407 BAZ2A LPP PSMB7 ZNF687 FICD NOTCH2 MRPL14 PPIAL4G TIMM9 ARID1A COMMD10 MRPS7 HGH1 REST TMEM67 GTPBP1 ZNF619 NSMAF PTRH2 RHEB PLXNC1 MED7 CBX3 MTBP RPL36A OTUD7B ZEB2 FOXN3 RPS18 TMEM14B ADA2 LRRC14 RBX1 WIPF1 MICOS10 PLBD2 MGRN1 MRPS35 POMP EPB41 PFDN1 NSMCE2 SSH1 CCT5 RWDD3 PFDN5 EMC7 CREB3L2 NPM1 SLC39A4 POLE4 KCNAB2 TTBK2 ATP5IF1 CHCHD7 COMMD7 CD93 SIPA1L1 SFXN4 POLR3F GPATCH8 LSM5 RABGGTB ABR SDHAF2 CIAPIN1 FAM32A ACTR10 CRTC3 WDR7 TAF11 SELENOS TXNL4B ZC3H4 PHF2 PCMT1 SRP19 REEP5 CDC42 MRPS23 UQCRH KMT2C GIGYF2 SLC35A1 C8orf33 PSMC6 ABT1 ZNF445 HINFP TRUB2 TSLIG1 EIF3H USP9X NRROS UBE2C EPG5 YRDC DCAF7 LSM2 MTMR3 CRLS1 NCOR1 ISCA2 NOP16 PHB1 ALG5 BOD1 HERC2 RREB1 SLC25A39 VWF MGAT5 EBPL MNAT1 TAF12 NCOA1 MRPL22 FASTKD4 ANKRD46 PSMG1 TP53RK ISCA1 POLR1H ITGB1BP1 CIAO2A MPLKIP EEF1D MEX3C DDI2 ARNT TUBA1C RPL26 TBC1D31 NSD1 TJP1 TMEM14C MAGOHB PLEKHM3 TEX30 EML4 SH3PXD2B RBIS REXO2 HSBP1 NEDD8 CDCA4 ACTR5 RALGAPA2 GLRX2 MYCBP NUP37 STX8 RAB2A SIN3A HINT1 COMMD8 CIC PSMA3 FASTKD3 DSTN MAGOH VPS28 BIRC6 RPL7 ATP6V1G1 SYNJ1 WASF2 NDUFB9 CCR4 AIMP1 SIK2 ZNF7 BCOR SNX27 TMEM127 LATS1 SDHAF4 AGTRAP ASH1L ZDHHC20 MIA3 CDKN3 IFT43 TATDN1 POLR2F TBC1D5 PTPN23 YTHDF3 NOTCH3 TRIAP1 PBRM1 SRSF3 TERF1 DNAAF2 DOCK1 ADK SNRPF MINDY2 NPM3 MRPS22 COX6A1 SFT2D1 GRPEL1 MED13L RPS3A LRRK1 VASH1 TXNDC9 TOP1MT CCR8 NOP10 RGL1 CCT3 MRPS12 MCMDC2 ZNF410 RPL24 EMC6 MRPS24 ARHGAP35 BTF3L4 ALG14 CD58 ZNF609 KPTN LRR1 MRTFB H2AC6 SHARPIN ZNHIT3 RPS25 PPID FBXL6 BCL9 RAD21 TNS1 RER1 NAA20 MACF1 ATE1 OXSM ZCCHC17 TMEM256 FAM204A RMDN1 TCEA1 PDCD5 ZNF236 RPF2 LCOR ENTPD4 TRNAU1AP DERL2 TXNDC17 CYRIB SPEN PTS DCAF1 DUSP11 SEMA4A MAF1 HECTD4 ENY2 EIF3I FAU SETD2 KATNA1 BPTF TRMT112 JAK1 PPARA SYNRG SUPT4H1 SPC25 TTC4 LRP1 FABP5 UBE2W CHRAC1 SLC44A2 PFDN4 ERH EFCAB14 COX6C POLR3G NDUFB6 TRAPPC2L LNPEP TAF1L NCOR2 KCTD20 BNIP1 NIP7 SNRPD2 C1D FARSB NUTF2 TRAPPC10 SPA17 KIDINS220 HSPG2 ADCK5 EPB41L2 AK2 SCOC EP400 WDFY1 ARHGEF6 UCHL3 MRPS31 DDR2 BCCIP STT3B RFESD PRRC2B IGF2R COA8 KLHL11 PHF5A MAP3K3 EIF3M MED19 TTC28 OCIAD2 TMEM101 SDCBP TRMT10C UBE2A CD47 RPA3 C8orf76 OSTC UBE3D MEMO1 SDHB HCFC1 YWHAZ LACTB2 NGF NIF3L1 SNRPE NR2C2 VMA12 NSA2 ATP5MK EP300 MRPL32 AFG1L SLC6A6 AREG PPIH CCDC59 ARID2 RPS17 YLPM1 TYW2 RPL7A ACYP1 SON ATF7 PYCR3 MRPL15 NDUFB1 GMIP RASSF3 CENPT SPTBN1 HIPK2 HSPE1 EDEM1 PPP1R16A ATP5MC1 ARID1B PSMD7 RPL30 MRGBP PEAK1 GBF1 POLR1C NHSL2 GNA11 ATXN7 MRPL17 TIMM22 TMEM223 TAF9 INTS8 GTF2A2 PSMB6 SNRPD1 ARPC3 BOLA3 CNBP CCT7 BAZ2B SDF2 TTC1 FKBP3 CALM2 PEX2 TSG101 GLMN RPL8 FAM91A1 DNAJC8 EBAG9 GLRX3 COX16 ANKRD44 WASHC3 CMSS1 HECW2 PRPF8 MANBAL TPD52L2 PUF60 CEP350 SOS1 RPS15A ARHGAP31 CZIB GLRX5 MRTO4 PSMG4 PHACTR2 PREX2 TMEM258 TIAL1 COMMD5 NDUFA7 ZFHX3 PCGF1 C1orf52 AKAP13 MRPL33 EMC4 TRAPPC4 NME1-NME2 SPG11 STK3 EMC2 PDRG1 C1orf174 ZNF827 MTERF3 MED12 STK17A TNRC6B

Column: 12864_2016_3313_MOESM2_ESM.xls-Table_S1_-_Table_S1-Unnamed_2; 12864_2016_3313_MOESM2_ESM.xls-Table_S3_-_Table_S3AB-A_Correlation_of_COP9_gene_expression_Tumor_tissues_42_years_old_N_30; 12864_2016_3313_MOESM2_ESM.xls-Table_S3_-_Table_S3AB-C_Expression_levels_of_COP9_genes_in_two_age_groups; 12864_2016_3313_MOESM2_ESM.xls-Table_S7_-_Table_S7-Unnamed_1; 12864_2016_3313_MOESM2_ESM.xls-Table_S8_-_Table_S8-Gene; and 4 more
Caption: = 50 was examined, and found to be highly synergistic with one another (Table **7**)  Synchronized expression of the COP9 genes in the matched tissues of normal and lung squamous cell carcinomaNormalGPS1COPS2COPS3COPS4COPS5pCOPS6COPS7ACOPS7BCOPS8Tumor
Genes (9): COPS3 COPS4 COPS2 COPS6 COPS7B COPS8 COPS5 GPS1 COPS7A

Column: 12864_2016_3313_MOESM2_ESM.xls-Table_S2_-_Table_S2-Unnamed_1
Genes (7): CSN3 COPS6 COPS8 CSN2 COPS7A COPS4 GPS1

Column: 12864_2016_3313_MOESM2_ESM.xls-Table_S4_-_Table_S4-Unnamed_0; 12864_2016_3313_MOESM2_ESM.xls-Table_S5_-_Table_S5-Tongue_normal_N_13; 12864_2016_3313_MOESM2_ESM.xls-Table_S6_-_Table_S6-Smokers_normal_N_11; 12864_2016_Article_3313.nxml--Normal_vs_Tumor_paired_42
Genes (8): COPS2 COPS8 GPS1 COPS5 COPS6 COPS4 COPS3 COPS7A

Column: 12864_2016_3313_MOESM7_ESM.xls-Sheet_1_-_Table_1-Table_S13_expressional_correlation_and_chromosomal_location_of_cancer_genes_hsa05200_sorted_with_q_values_of_tumor_tissues
Genes (290): E2F1 LAMB4 PML BRCA2 CYCS CRKL FGF12 PIAS2 MET RALB RET MAPK9 PLCG1 GRB2 CKS1B ELOB PDGFB SMAD4 MSH2 PIAS1 FGF14 APC2 EGLN3 SMAD3 HSP90AB1 PIK3R2 CDKN1A NFKB1 TCF7 MAP2K2 FH APC CTBP1 FZD3 FGFR1 HIF1A ELOC STAT3 DAPK2 HGF MITF WNT5B CSF3R GLI1 E2F2 IGF1R SUFU JAK1 RALGDS XIAP AKT2 KRAS E2F3 IKBKG TRAF6 FGFR2 COL4A1 RHOA PTGS2 HDAC1 CDH1 BIRC3 MAP2K1 CCDC6 TPR FOXO1 EP300 CDC42 FGF7 MMP1 RALBP1 MMP9 PIK3R5 TPM3 TCF7L2 DAPK3 RAC1 ARNT WNT2B STAT5B RAC3 RARB VHL TGFBR2 ARNT2 FGF1 RXRB HDAC2 SOS2 HSP90AA1 PLD1 FLT3LG TRAF3 RAF1 TGFBR1 TGFB2 TP53 PDGFRA WNT3 FGF2 FZD2 COL4A6 FZD1 KIT ITGB1 CCND1 JUN PRKCA EGF RELA LAMC1 DVL2 RASSF1 CBLB ACVR1B CDK6 PPARG GSK3B KITLG LAMA4 LAMA5 LAMA2 MSH3 TGFA NOS2 VEGFC LAMA1 LAMC2 BCL2L1 BIRC2 WNT7B FGF11 CUL2 NFKBIA AKT1 LAMB2 TCF7L1 LAMC3 CSF1R RALA TRAF5 MSH6 CCNE1 WNT11 DVL3 BAX ABL1 PIK3CG AXIN2 BID EGLN2 ACVR1C WNT10B VEGFB PIK3R1 RB1 CBL MAPK8 FZD8 MDM2 GLI3 STAT1 STK36 SMO APPL1 RUNX1T1 SKP2 LAMB1 TGFB3 COL4A2 CCNE2 FZD9 RUNX1 LEF1 WNT3A FADD BCL2 MAPK1 PLCG2 GLI2 RBX1 ARAF VEGFA RAC2 CASP9 CDKN2B PIK3CD MTOR BRAF CASP8 PIAS4 PTK2 FZD4 CCNA1 SMAD2 PTCH1 SPI1 NRAS TGFB1 ETS1 BMP4 ITGA3 GSTP1 EPAS1 EGLN1 LAMA3 SLC2A1 MAPK10 COL4A4 NFKB2 DAPK1 CDKN2A MLH1 PAX8 FN1 PIK3CB NTRK1 WNT9A PIK3R3 IGF1 IKBKB TFG HSP90B1 CREBBP SOS1 PPARD NCOA4 WNT5A MAPK3 CTNNB1 CDKN1B CDK2 BIRC5 MYC ITGA2 PRKCB FZD10 PGF FOS RAD51 CDK4 TRAF4 CRK PDGFA MECOM AKT3 EGFR ITGAV WNT10A FZD6 MAX RXRA ERBB2 CTBP2 RASSF5 HRAS TRAF2 CASP3 CEBPA PIAS3 FAS FGF13 ITGA6 AR AXIN1 ITGA2B BMP2 FGFR3 PIK3CA LAMB3 STK4 DVL1 STAT5A RARA CBLC BAD WNT4 FZD7 CTNNA1 FZD5 CSF2RA TRAF1 BCR IL6 PDGFRB PTCH2 JUP CHUK MMP2 NKX3-1

Column: 12864_2016_Article_3313.nxml--COP9_Genes
Genes (8): COPS7A COPS4 COPS8 CSN3 CSN2 COPS6 COPS7B COPS5
